Gene lists read by software from the paper's tables and supplementary files (Rummagene). Names were converted to human gene symbols, whatever the organism studied; row order is not kept.

Genes (2489): KCTD3 IL17RA VPS9D1 KRT6B LHFPL5 FKBP5 PFKFB4 TLR7 HNRNPH2 NKX3-1 TMEM54 PYGL SENP6 ITM2B ATG16L2 SUN2 MALL ZNF438 DAPL1 PIKFYVE HOMER2 CSF1 KLK13 GADD45B MORC3 RPS6KA5 FMO2 CYTIP ARID3B MPPE1 DENND4B LPCAT2 CFP AMDHD2 SYTL2 TNFAIP8 SEMA3A LAMTOR3 A4GALT KNOP1 DGKZ IRS2 MYO1D F5 CPPED1 OSM SRGN THRB CBR3 LILRA6 WNK2 MAFF GMFG SERPINB10 GALNT13 EDIL3 GSR SOCS6 PRKAR1A SNX27 RP2 PLCXD1 AMMECR1 PTGR1 STX5 IRF8 YTHDF3 KBTBD11 CREB5 CARS2 TREML2 RERE COMP KCNJ15 CYREN CCL2 ZBTB7C CORO2A PTK2B PGCKA1 MAFB BMP2K PLCG2 STAG2 LIN7A LST1 GAN TNRC6B TPM3 FA2H AGTPBP1 VPS18 ALOX5 LILRA2 ZNF646 FHIP2A CD48 IL18R1 PSTPIP1 RENBP GSDMD MDM4 UBXN2B BTBD19 FKBP1A AKIRIN1 KIF1C SLC9A8 KPNB1 LTB SCGB1A1 MIDN RBBP5 CRKL EGR3 ZMYM6 AXIN2 ALDOA RASAL3 NINJ2 LYPD3 IER2 ABTB1 MSL3 FOXA3 SIGLEC7 ZNF107 PGS1 CCNI FNBP1 TNFRSF10D THBD PCDHGA10 STAT5A CBX4 CEP135 ST14 RAPGEF1 PAN3 RNF217 PLEKHA2 ESRP2 UNC119 DNM2 CLOCK MAST3 TMEM170B VPS29 FOXA1 TNFRSF10C CEBPB MOB3C SMAD7 ERGIC2 HDAC4 SH3KBP1 POU2F2 ODR4 TMEM171 HMGB2 GPR155 FBLN1 HPCAL1 NTS CEP170 JUNB KCNE1 FOXO3 MLKL THRAP3 MAN2A2 CAP1 ATP6V0B ATP6V1B2 MCCC2 PTRH2 SH2D3C AKNA CCDC88A H2BC18 PLXDC1 GNB4 PDE4A SEMA5A SNRK DDX21 CREM PITPNM1 KREMEN1 FER1L6 APBA3 PHF21A TSHZ2 LILRB1 BAZ1A WDTC1 IL4R SPDEF PRKAR2B USP3 IL6R ZNF641 GDAP2 TMTC1 ITGA2 SLC20A1 MS4A6A HSPBAP1 DDX60L GLA ATM CYP2B6 MYBPH SRF CHFR TBC1D2 MAPRE2 AMN1 CASP1 PLEKHB2 GRAMD1A VILL HLA-C NEK7 HSP90B1 ATP6V0D1 CAMP EGLN1 ASS1 CMTM3 JMJD6 LRCH4 TFF1 RILPL2 TBL1X RRM2B RC3H1 MYOF ACSL1 FLCN RGS1 FAM3B BCL2A1 KMT2B ACAP1 CSNK1G2 BCL6 CWC25 RAB20 PPT1 FLOT1 APOBR SF3A1 ATP10B COP1 STX11 PLPPR2 CWC22 DDX3X CSNK1D KDM7A CPVL FBXL20 CORO1A SH3BP5 STARD3NL IRAK1 STXBP3 VPS41 SLC16A6 EVPL PBX2 DENND1C ACSL4 RERG SLC24A4 TNFAIP2 PPP1R3D WDR45 FBXL5 FBXO38 KCTD20 LILRB3 FLNA NOTCH1 IL19 SIRPB1 FBXW7 CPD TOM1 CRNKL1 GPR87 LRRC25 FHIP1B LAMTOR4 ARHGAP5 VPS37C STX7 AZIN1 ARPC1B AGER STEAP4 IRAK4 ASPG PACSIN2 SKIL EFHD2 CDK2AP2 NEDD9 TNFSF14 KDM5A ELMO1 TMEM260 MYBPC3 SDC1 IKBIP AKIRIN2 DEDD2 CR1 MGAT1 ZNF592 RNASE6 DOK2 CEBPD INSIG1 NLRC4 GGCX SOX7 PITPNA ASAH1 ARL11 APBB1IP RAPGEF5 MCMBP VENTX SERINC1 GATAD2A TGFBR2 L2HGDH RNF24 LRFN1 RHOG DLG1 NCF4 CFL1 ADAMTSL3 PPIF NTNG2 ZNF33A CABYR RICTOR RNMT GBE1 CD163 PTPN2 OSBPL2 KDM1B STAP2 IFNGR2 CHD2 TECPR2 TNFRSF1A FGFR2 C17orf107 SLC12A9 CNKSR3 ZNF708 CMTM2 TMEM154 NUP205 FNDC3B NHSL2 MORF4L2 PARVG IL18RAP JAZF1 EMP3 TLR1 MMP9 MDFI NIPBL MS4A4A IER3 TSC22D3 WASHC2C FCN1 DEK TADA2B CD93 CLK1 SPCS3 TUT7 GULP1 CILK1 BNIP2 EI24 CASS4 TAGLN2 RLF PTMS NFAM1 PTBP3 LIMK2 ATXN7 MID1IP1 BCL2 TRIM25 BMAL1 TFCP2L1 TIMP2 ICOSLG TGIF2 S1PR4 TNF VCPIP1 CASP6 NAA10 LONRF3 OSTM1 PRELID1 KLHL28 TGFBR1 ALPK1 TOR2A CCNDBP1 GGH PILRA TSEN34 SELENOM ANLN PLS1 AKR1C2 RIPOR2 ERI1 PDLIM7 UST TBC1D10B RAP1GAP2 FKBP8 OLR1 RAB8B ARHGAP29 CNPY3 CYP4F11 ASAP1 FEZF1 FAM114A2 PAIP2 PTPRZ1 SEMA3B CARD16 MYADM SNAI1 FEM1B FRAS1 GON4L SERPINA1 CDC42EP5 MAP3K20 PLXND1 TMC8 B3GNT8 DOCK2 STX4 RUBCNL B3GNT5 PIK3CG DNAJB11 SGTB NFYC HIPK3 CCNL1 EDEM2 LBR INHBA FKBP15 ST8SIA4 PIAS1 PIP4P1 MTG2 KCNK5 ZEB2 EEIG1 DSP NPNT REPS2 NBPF1 UBR2 EHBP1L1 MARCHF8 UNC5B ARSG NCOA1 CCSAP SUDS3 KDM2A AGFG1 SMARCD3 PLCL2 PRMT2IP KLF7 ANP32A GPR160 STK10 LAIR1 ARID3A SERINC2 ZNF697 CNN3 ARPC2 SMARCA1 ERBIN SBNO1 ITSN2 VSIR ITGB2 SPP1 ELL SOSTDC1 PLAUR MAML1 CCL20 TRIM31 DHRS7 PARP8 GPC1 HIP1 LEPROTL1 SFT2D1 UBN1 GRINA MTM1 ADGRE5 ALDH3B2 HSDL2 GRK6 PTPRC UGT1A1 SH3BP4 LRRK2 CREB1 MTX1 GALC ABHD5 SAMTOR TET3 TOX4 LPCAT1 MMP15 MAP1LC3A SLC5A12 OSBPL7 RBM39 TPM4 TM2D3 PCMTD1 DENND2C P2RX1 BICD2 TPR ZNF200 SELENOT VPS8 FOXE1 HILPDA MANSC1 SDF2 SELL GINS3 DHX35 TCERG1 CSTF2 APAF1 UBALD2 MATN2 ZNF230 CIC TMEM178B SALL4 MISP SPI1 LYL1 ATF2 CD302 SLC43A2 RAI1 IL1R1 IRAG2 RAF1 CHSY1 FAM168A PLXNC1 SH2D4A PPP4R2 DOCK4 MTMR10 MPP1 TFDP2 N4BP3 PTAFR HCAR2 QKI ADAMTSL4 AGO4 TBC1D17 RXRA NDE1 CNEP1R1 LILRA1 FERMT2 BICDL1 BACH1 ZEB1 EAF1 FBLIM1 PDE10A ZNF846 ADAP2 NADK RTN1 STK17A TRPM6 FUT7 RNF130 RYBP NMI ANK1 ELF2 MYO7B INAFM2 EEPD1 ZSWIM5 QPCT PSAP ZNF274 CYP4F12 ARHGDIB IL1RAP PELI2 KAT6A CAB39 ADAR PRAM1 KDM3A SNX13 SPRR2F SIPA1 AIF1 MTHFS CEP19 FAM91A1 HIC1 NECTIN4 ARHGAP23 RNASEL ARG2 RAB5C ME1 MACC1 LYST MAP4K2 PADI4 PRKDC TREM1 LYSMD2 MXRA5 ICAM1 CD53 VDR NCKAP1L MIDEAS NARF ARHGEF12 LITAF ITM2C ARHGAP26 MXD1 CDA AKAP17A TAF12 SCIMP EGR1 ALDH1A1 AMPD2 CASKIN2 UBE2D3 MPEG1 IQGAP1 YIPF4 UBE2W PHTF1 PALM CD200R1 ARHGEF40 ABHD17C MUC5AC HCAR3 IKZF1 LYPD6B GLIPR1 LTA4H ASRGL1 AJAP1 MLPH AASS USP9X CA13 GAB2 MCRIP1 BTG1 SEMA4A PTPN7 IGF2R PLK3 MEF2D TMEM176B OXSR1 DGAT2 IGFBP4 ADCY7 MAN1C1 F13A1 SEPTIN7 OTUD5 NLRP1 TRIM27 ARHGAP35 ERF CCDC159 CD44 PIK3C2B CAMKK2 AP5B1 ACAA1 HMGCR RMND5A ENTPD1 RAB24 PRKCB C11orf21 KANK2 MAML2 CREBBP CTNNA1 OGT CPSF7 STX12 RCC1 ANXA6 BTNL8 TLR8 AHCTF1 SOX15 PPP1CB SLC22A15 WWP2 CD33 ZFP36 MAP3K8 MEF2C SERP1 VSIG4 ZNF319 ATOSB DUSP6 MRAP2 TMEM140 HGD TANGO2 CAMSAP3 DUSP4 ZMIZ1 PER1 RAP1GAP DDIT3 PPM1M SUCO SENP7 TLR6 GBP2 TK2 CSGALNACT2 MYO1B ARHGAP21 SCLT1 CD244 NCOA4 FLOT2 MXD3 SLC44A5 NUAK2 KDM6B PHF12 RTKN2 FBXL13 CPE LYSMD3 CXCL16 CYLD LGALS1 FCHO2 MSN RORA CNN2 KRT40 STK4 RELB NCF2 ATG2A BMX SLC22A1 INPP4A MAP1LC3B MYLIP CSF2RB CYSLTR1 DUOX2 TTC9 IPCEF1 MAP3K1 TRPV6 BMAL2 JMJD1C CHIC2 DPYD ADAM19 HECA CHRNA10 CFD SERPINB3 EPS15L1 RAB21 RARB ALDH1A3 MEF2A GPR141 CEP15 CDKN2D GEN1 DOCK11 ETV5 FBRS CTPS1 PPP1R18 ZNF750 IMPDH1 POF1B LRRC1 SPARCL1 SHISA2 INKA2 PTPRG SIRPA MCL1 ALDH3A1 PHKA2 CRTC2 DOCK8 TRAF3IP3 CD300LF CROT ACOT9 NATD1 SDE2 PXK AOC2 FREM2 CRLF3 ZNF746 APBB3 ASAP2 BCLAF1 MPZ TYROBP NFYA ITGAL SLC15A3 FOS HNRNPA3 TUBA4A MAPKAPK2 PRCP RPGRIP1 EIF1 MCTP1 F2R LPIN2 PPP1R12A ITPR3 THAP5 ANKRD36C NFKB1 UBE2R2 MGAT4B FCGR1A DNAJB9 PDK3 ICAM3 IFI27 YPEL3 CAPN2 PATL1 ZNF654 IL1R2 H3-3B LILRB2 TRIM9 BID ZNF292 MTMR6 RTN2 IFI16 MCEMP1 STX16 ZBTB34 CXCL8 LMO4 MCOLN1 GRK2 SLC25A44 OSBPL8 ITGAX DUSP1 TJP2 ELAPOR2 CDC20B MDK GPBP1 PSRC1 CPNE5 KIF13B APMAP SGPP1 TFEB DTX4 SEC24B RPS6KA1 CCL3L3 PPM1L PGK1 CTNND1 APH1B RTF2 SERPINB1 CPQ CSF2RA WBP2 B3GNT3 DEFB4A TBC1D15 PPP3CA VCAN C19orf38 SERPINB4 RBM25 PNP REM2 CTTNBP2NL FOLH1 EIF4A1 OSBPL11 DOCK5 PCBP1 ADGRG3 SRBD1 HPDL STK39 STAB1 ERV3-1 SEMA4G GNB1 ZNF493 PDE1B WAPL PPM1B TMEM64 CXADR CMAS TRERF1 FMO3 OSTF1 PLEKHO2 LY96 CFLAR CAPN5 KMT2C NINJ1 RNF13 RRAGC TBC1D10C GTPBP1 LSMEM1 AKAP1 EPN3 SIGLEC10 NDEL1 RNASET2 RNF41 NPAS2 PPCDC ARAP3 CTDSPL ARID4A CACNA2D4 NFKBID TMEM167B RNF216 PIK3CD EMILIN2 TNFAIP6 CST1 SIPA1L1 SPAST SH2D1B ARAP1 LHFPL2 CREBRF LASP1 HCLS1 RASA2 PCYT1A CTSS AKR1C3 VPS35 CCNJL ITPKB HHEX MED12 MIIP TP53I3 AREL1 DEF6 CHURC1 ZC3H3 SLC11A1 NUMB CDC42EP3 ADGRE3 SH3PXD2A STAT3 CLEC2B NEK6 B2M PTEN ARHGAP30 IL16 SUPT20H C3orf62 VHL PAK1 USP15 NFKB2 RAC2 STX3 RRP12 ZNF674 CELSR2 N4BP1 GRK3 LMTK1 MBD6 AP1S2 DICER1 ERN1 KCTD12 ORAI2 WTIP TBC1D14 FADS1 HNRNPH3 FTH1 NHSL3 TMEM167A METRNL TMEM88 ARL4D RASSF1 LANCL3 C1orf162 HAL NUP153 NBN BEND7 KLHL21 GLT1D1 CAV2 FGD4 CSRNP1 BRWD3 PPIP5K2 ATP8A1 GAA WNK1 ARPC5 SNX18 GDI1 RILPL1 RASGRP2 CERK LRPAP1 PCP4L1 GYG1 ATP8B4 IQSEC1 DDX39A PITPNM3 RAB5A PKP3 CX3CR1 FAM8A1 LYPD6 CCRL2 SHOC2 MTMR14 HSPA1A LYZ RCN3 NDRG1 JAK3 STARD4 SHC1 RNF19B KIAA0513 PLIN4 TOR1AIP1 WNT7B BTK BHLHE40 SH3BP2 RBPJ ZNF436 USP10 VAV1 RASSF4 CIRSR MAOA RAPGEF3 FRAT2 RAB38 RNF149 SEPTIN8 CD4 MANBA IER5 CDC73 RAET1L TAB2 SYNE3 ATG12 UBAP1 LAMP2 TRAF3 HSPA1B SLC35G1 SAFB CLCN7 BIN2 NMB OPA3 PRKCD NR4A3 TNIP1 ATP13A5 ATP11A XKR8 HCK IFITM2 USP4 LMAN2 FAM169A HPGD HYCC2 ABAT HS1BP3 MFAP3L ERO1B IVNS1ABP CLDN1 DMXL2 ZNF516 MSL2 PRRC2A IGSF6 KLHL2 NUP98 SOWAHC MGAT3 MUC2 OGA ARG1 DAZAP2 CACNA1E ARID4B MMP28 CELF2 ZNF281 GJB3 TLR4 MAPKAPK3 AP1M1 FPR1 CARD9 CAPZA1 PAK2 PTK6 IRAG1 OAZ1 RELA HEPH MAPK14 EMD PHF20 ATG3 HPS5 RANBP2 RGL4 TMEM131L SERTAD3 ERGIC1 ZNF350 CCDC6 KRT6A MAGED1 CTDP1 RBM23 ZFYVE16 LDAF1 EIF4E3 CEACAM3 DENND3 TMF1 HDAC5 SCARB1 SLC7A7 RB1 CYP27A1 FATE1 RARA GPX2 TOR1AIP2 MAP3K11 EIF2S3 RHBDL2 ZBTB48 PLSCR1 MICB TBXAS1 CD83 AMPD3 PPP1R10 PRKCI SLC2A3 MFNG PIM3 ITGA4 NMNAT1 USP46 MINDY1 PIM2 SH3BGRL2 DSE NOP10 ZBED11 ASXL2 GNAI3 GBGT1 PGGHG LPGAT1 ARFIP1 FRAT1 SOS2 MMP25 OSBPL10 SYTL5 AGO2 PREB EPB41 FLNB CDK11B FCGR3A CMTM6 ME2 CCDC71L PKNOX1 TPST2 KPNA4 PRSS23 RNF175 SMIM29 NOTCH3 NUP58 GLUL R3HDM4 RNF146 KLF6 TC2N CCL4 PIP4P2 PLA2R1 SCN1B EGR2 MOB3A PRR13 SAMSN1 SELPLG RAB25 BCORL1 H2AC6 SRPRA MKNK1 SH3RF2 USP36 SORL1 SLC26A8 SULT1B1 MGRN1 TNK2 ARFGAP3 NCF1 IL10RA HAUS4 WDR91 LAMC1 LIF ARMCX3 LY86 TLE2 MTF1 RNF111 ECE1 UPP1 MAP4K5 DDX59 CTSA BCKDK CNNM1 MARF1 TCAF1 RBL2 HELB KLHL5 GABRP CCDC120 CLK3 TOPORS ADM SLCO3A1 FCGRT CD84 MAP4K4 ABHD13 STS PPP3R1 C9orf152 MEFV SLA NRDC ABCA7 CHST11 PARVB ADGRE2 ZNF385A AKR1B10 SMCHD1 LIPH MSMB CSAD MIMS1 FCER1G KIAA0930 ORM1 ZNF860 TPRN RALGDS GAS7 SKI SACK1D RIT1 GNAI2 LYPD2 TNFSF15 FCGBP C1orf21 UBASH3B BRI3 DEGS1 PTPN6 ABLIM1 VASP PROK2 IRAK2 FCHO1 ST3GAL2 TM6SF1 ZHX3 TIMP3 SLC45A4 POU2F3 TNFRSF9 ID2 GPD1L SKAP2 KBTBD2 AQP9 SH3BP5L S100A12 FUS PLCB2 PRKD2 SIRPB2 BNIP3L KCNAB2 SNAP23 ALDOC THBS1 PRODH ADCY6 CCDC88B PDE3B RBP7 MGAM SLC25A19 TMCC3 SLC25A37 CELF1 ADCY4 SMIM10L2A SAMD12 SLC25A23 LCP1 PHC2 S100A9 CACUL1 SIRT2 TLR5 PPP1R15A ARHGEF2 TNFRSF10B DTNBP1 ANO7 MAP3K3 TOP3A CCL3 ZDHHC18 HR PIM1 CAMK2D RFT1 CLEC12A CORO1C ARRDC3 KIDINS220 EXTL3 TGOLN2 TESC PLPP3 H3-3A ATAD2B TOLLIP RTN4 FAM114A1 UPK1B PLCD3 RNF44 CBL LYN USB1 AFF1 SEMA4D PRKACA CBX7 TINF2 LMNB1 WIPF1 BAZ2A FGL2 EVI2A PLP2 LRATD1 LIPN PSD3 SMAD3 DOK3 SH3BGRL TKTL1 RUFY1 NECAB2 ATP11B NCOA2 NHERF2 LDHA SSH1 ARHGAP27 TIFA TLN1 LOXL3 LILRB4 PUM2 UBE2B TRIM29 PLEKHD1 MARK1 PLS3 ZNF429 HERPUD1 OTUD1 VANGL2 LRRC8C SEPTIN11 LTBP1 ZBTB11 RIPK4 DSG3 WDHD1 WTAP PRR33 CCR2 GALNT12 FCHSD2 ETS2 RNF115 JAK1 GPSM3 IFRD1 SP110 FCAR PHOSPHO1 PPP1R12B LTBR MBOAT7 NR1D2 NUP214 CEP63 JOSD1 GAL3ST2 PPL ZBTB18 ARHGAP25 DNAJC3 TMEM70 TFE3 FERMT3 APC IRF1 PTPRE FAM50A CCDC9 FLNC NR4A1 CEACAM5 BLTP3B RGS19 TRIM16 CDKN1B RRAS2 ITPRIP GNE E2F3 CRYM DPEP3 GZF1 ADPGK DSG2 MYH14 SOCS3 SLC39A13 DGLUCY FAM13B PAG1 CCDC149 LSP1 ANTXR2 NR1H2 ZNF316 CALM3 SPTY2D1 DHX34 STON2 RAB27A IRF2 JAML UBE2D1 CD14 SFMBT2 SIPA1L2 INPP5K ASGR2 IFNAR2 DDAH2 GRHL1 GGT6 IL2RG EYA3 AFTPH RAB31 SLC4A11 CDC42EP1 PRDM8 NLRP12 BAZ2B KCNS3 JRK RASSF3 TFEC DNAJB1 OCIAD2 NACC2 CTC1 SHKBP1 SEC23B MNT RFFL CRYZ TMPRSS4 MIER1 LPAR2 RAPGEF6 MSLN ARHGAP9 CDK19 NR3C2 RASA3 SH3BP1 ADH7 CAPN13 MAP3K2 FRY SPG21 MSL1 BIK FABP5 GMIP NME8 ITGA5 CCR5 BLOC1S6 TNFSF13B TAF7 NRBF2 SEMA6B ERBB3 SLC60A1 SDCBP RAPGEF2 CASC3 CYP26A1 C1orf116 DEF8 LRG1 CYBB TRIB1 PELI1 MARCHF7 SLC43A3 CCNY MBP SCARF1 KRT19 FNIP1 CD58 RNF144B SIGLEC14 ZFAND3 RSBN1 STAT5B PIGB CTSZ CD37 EPHX1 ID4 BTN2A1 CST7 ERMP1 PIK3R5 AOC3 NFXL1 TAGAP SP3 ADCY3 CLEC7A WAC MANF AGO3 GRK5 ATP6V1C1 ID1 PIGX MAPRE1 CALCOCO2 BOK IL1A CLEC4D PPP1R3B CAMTA2 GNG2 PTGER4 ZNF397 WASL PBXIP1 PSEN1 ZFTRAF1 NFE2L2 S100PBP FES PFN1 FKBP11 EPAS1 KLK11 HVCN1 STAT6 TSHZ3 COTL1 CIB2 DHRS13 THOC5 IL13RA1 VSIG2 SELENOK TOMM40L INPP5D ULBP3 ATP6V1D ZNRF1 PXN NCKAP1 RBMS1 ACTN1 DOCK9 LUZP1 RAB7A PICALM FPR3 HERPUD2 IFNGR1 ARHGAP19 ARHGEF37 MPZL3 TSKU RAP2C AQP5 ANKRD13D FAM53C S100A14 ADIPOR1 TIMP1 RNF152 PDPK1 EGFL6 GTF2A1 ENG CYBA ATAD2 R3HDM2 KATNBL1 TM4SF1 SAP30BP TNFRSF1B FOXQ1 ANKRD44 CDR2L BST1 HMGN4 LTN1 RND3 ANKRD9 MYRF NAGK OSGIN2 AGAP3 CGAS EDEM1 LRRC8A SERPINB5 S100A16 TYRO3 TPD52L1 PCNX1 RAVER2 CHD1 FRMD6 ZNF106 FUT8 PLEKHA6 RLIG1 NIPAL2 CDC42BPB PADI2 TFAP2C TACC1 ARPC4 PIK3AP1 APOBEC3A TMEM43 SULF2 GCA SH3RF1 RFLNB SLC25A51 SETX CDS2 PLEK CLEC5A P4HA1 MAN1A1 SNN DIP2B ZNF333 CCDC80 DNAJB12 RAB15 SUPT6H UGT2A1 LILRA5 CEACAM4 SRPK1 USP32 C3AR1 FGR ATP12A PHLDA3 MAP3K5 PSD4 PNPLA8 SRP54 CXCR1 TRIM7 TMCC1 TREML4 CYP4F3 KMT2E TPD52L2 ADA2 NLRP3 SEC22B LOC122539214 FOXP4 ACTB NR4A2 GTF2IRD1 EEF1D TECPR1 DERL2 COXFA4L2 RYR1 CYRIB UGGT1 SF1 EIF4A3 VMP1 KIF3C PDE7A TRANK1 ARHGEF6 ZNF394 HIVEP2 CAPZA2 CCN3 ZNF276 FNDC3A RAB32 BRD4 GNPNAT1 OGFRL1 UBXN4 TLE1 H2BC4 GMDS TAF1 FGD3 LMNA CHST15 ELF4 RGS3 SLC9A4 PLEKHO1 KLF10 TCP11L1 CDC42BPA BIRC2 PLXNA1 DBNL PLAU FTL RCSD1 CXCR4 ZNF267 TIPE2 MMP19 TTLL4 TNFRSF8 CSGALNACT1 ACTR2 IDI1 NABP1 ATP13A3 C1QA GNS PEAK3 MS4A7 LSM10 PTPRJ CTBS MTUS1 MAPK1 ZFAND6 NR3C1 C5AR2 MTMR1 EPHA4 SLC38A10 UIMC1 ZDHHC17 ATP1B1 TAOK3 SH3BGRL3 P2RY8 ARF4 PIK3R6 ALOX5AP TPP1 HS6ST2 BACE2 CD177 SACK1C MARCKS MOB1A SNX10 CCDC93 IDS PISD LGALS8 CCPG1 PHACTR1 KIAA0040 ACAP2 BCAS1 TMOD2 TMEM273 IL1B GOLGA7 DDIT4 SLC22A31 PIP4K2A FMNL1 ARHGAP45 AQP3 ZNF331 ZFP36L2 GNA13 FYB1 CARMIL1 CYBRD1 SLC7A5 TMEM45A WDFY3 TMEM120A CASP4 PLEKHN1 OSCAR SOAT1 EGFR HIVEP3 DSC2 LTF DYNC1LI1 GOLM1 MYH9 KIZ DEFA3 ZHX2 MCCC1 ARHGAP15 PTPN12 ITGB5 FHL3 SYNJ1 QTGAL MBNL1 DDX6 JADE1 RDH10 TNFRSF14 ZNF326 OAZ2 CUL4B PROM2 GIT2 SRA1 DCLRE1A MTMR3 TRA2A SMAGP CMYA5 ST3GAL6 SLC3A2 TMUB2 COL18A1 C5AR1 GIMAP4 CCR1 TPBG TACC3 RTN3 GPR84 AGTRAP SSR4 VCPKMT PTP4A3 BCL3 GABARAPL1 DBNDD1 NMT2 C16orf54 CA4 SRPK2 GNB2 SNX20 FCGR2A CD200R1L ZYX MAP1S PURB P2RY1 WNT10B ISG20L2 HNRNPC MAU2 CYTH4 PHF20L1 MPHOSPH8 NECAP1 SOX13 PPP1R21 TMEM71 ANKRD12 C6orf132 STK17B MME LOXL4 IFI30 MECP2 C9orf72 FHL2 NFKBIA MEGF6 NADSYN1 FN1 SLC8A1 RGS18 TTN LTB4R PLCE1 MAL2 TMED5 ZNF670 INAVA ARL5B ENTPD8 COBLL1 FOSL2 WDFY4 GK EMP2 XYLT1 TMEM150C CYB5R4 GNAI1 MYO1G AGFG2 RAP1A DISP1 LCP2 BSPRY NAMPT CSF1R CAMKK1 KIAA0825 NRM DEPTOR MAEA GABARAPL2 HAVCR2 SLC36A4 RLIM ANKRD11 MYO5A SERINC3 GTPBP8 DENND5A IKZF2 DDX52 ELF1 SSH2 SLC15A4 MYO5B ANXA2 ACOT7 CD2BP2 RAB1A TMEM41A CD300E TLE3 SAMD4A SLC12A6 WASHC4 AP5Z1 RB1CC1 RAB8A ATP2B1 GALNT5 RALB MKNK2 LPCAT4 RBM7 VSIG10 EZH1 TMEM176A IL18BP AOAH ATF6 PLEKHA4 CDH23 NIBAN1 PLAT CSF3R GPCPD1 CCND1 DISC1 SBNO2 ADH5 SLC10A5 SEC14L1 SUSD6 VEGFA CCDC126 GIMAP8 C5orf58 PDXDC1 SLAMF7 NFE2 CCNE1 PLIN2 CD300LB CCNT1 LAPTM5 GNG4 ITPKA FOSB PLEKHG3 WFDC3 ARHGAP4 CYBC1 DPEP2 RGS2 NLRP6 CHST7 WWC3 AR HLA-E PCF11 IFNAR1 PAX7 LIG4 SPOPL PHYKPL XPO6 PFKFB3 GPT SLC35A5 PLXDC2 NUFIP2 TNK1 TGS1 SDF2L1 HAPSTR1 CYRIA PJA2 CSRP2 CARD8 ELOVL5 RGS14 MED13L LOC400499 CXCR2 N4BP2L2 C1QTNF8 CLCA2 LAPTM4B ITPR2 TNNC1 RASSF5 VNN2 RESF1 TGFB1 THEMIS2 PREX1 GPR27 MYO9B CRELD2 TNFSF8 ARHGEF1 CD300A PPM1F MLLT1 ZC3H18 APIP NFIL3 ABR MID2 LIMA1 PYGM AGR2 ASAP3 STARD8 TANK SNAPC1 TIAM2 MEGF9 RASSF2 CAPZB UBE4B RHOB KIAA0232 PTPN13 RARG KCNJ2 ATG7 PLAGL1 TKT AKAP10 BTG2 MYEOV CHI3L1 PAPOLA ADAM8 CHERP ANPEP HIF1A IPMK RCBTB2 RAB27B SSR2 JUP XRN2 BBC3 GAPT MCTP2 ABCA2 HMGCS2 WAS FLI1 NAPA KLF5 RNF141 TLR2 SAT1 PNRC1 TDP2 NSMAF MAPK13 FFAR2 LRRFIP1 FCGR3B DCP2 FPR2 MSRB1 SLC19A1 PDK1 PACS1 MAP2K3 NFKBIZ P2RY13 CYP2F1 SPOP EXOC6 UNC13D LAD1 SMAP2 TRPV2 ABCC4 PDS5B MX2 PPP1R13L HRH2 NGLY1 ATP6V1A FAR1 ROCK1 CDC42SE1 NET1 HSPD1 ABCA1 SACK1F TSPYL2 FOXO4 PLIN5 TGFBI RNF166 FERMT1 GAB1 SOWAHB GPR132 PPARA HSPA13 TRAF1 EVI2B TRPM2 CLEC4E ZC3H7A TXNIP ALDH1L2 SIK3 SARAF DCUN1D3 ANGPTL2 PRAF2 SLC16A3 RELT PPID NBEAL2 C1RL TCN1 GASK1B CYFIP2 TMX4 NRROS SLC9D1 TTPAL KAT2B DCTN4 TYK2 KIF21B AGO1 IL10RB ATXN1 ZSWIM6 HLA-B SF3B1 RAB33B SELENON NQO2 SH2B2 IKZF5 OTULINL MED28 STK40 ARHGDIA SYK CORO7 STX6 HM13 RIN3 STXBP2 FURIN ERICH1 PANK4 SVIL EBF4 ETF1 DYSF ACTR3 EPHB1 LETM1 CPEB4 SPATA2L BEST1 ITGAM RAD21 KIF13A SCAF11 DNAH17 GLIPR2 BRAF LACTB PKN1 TSPAN2 UNC13B KCTD7 IL1RN MICAL2 ARL8A KXD1 ARRB2 CBR1 C6orf62 NXF1 ANKRD33B IL33 RASGRP4 PSTPIP2 HSPA5 RBFOX2 NDUFAF7 RGL2 ARID5A SHPK IFFO1 AGAP2 MVP MARS1 WSB1 KAT8 BASP1 MAX SIGLEC9 GIPC1 ZFYVE9 PER3 SP140 HSD17B11 CHUK LAT2 COL13A1 MYO1F CD1D DTWD2 CREB3L1 RINL BOD1L1 PSME3IP1 TANC1 TMEM238 SLC6A6 SH2B3 TET2 PPP1R15B CASP8 PTX3 ZNF222 SPAG9 SASH3 FAM222A OSBP2 GMPR2 HK3 HSD11B2 BANP MYD88 WWTR1 CAVIN2 KY KRT7 MTPN PMAIP1 GAB3 NPL MOSPD2 SERPINB9 PHIP KPNA1 ZFYVE21 PTGS2 DOK1 EHD1 RPP25 MARCHF1 PLB1 LIMD2 GRB2 KLHL15 GPR183 HNRNPU DUSP2 SAMD4B KLF2 KDM4B MNDA VIM TMEM185B LYNX1 F3 CDC123 HNRNPF SPATA13 OSER1 VASH1 NIN VAMP2 LRP1 MOCS1 ADGRF4 ELF3 KCND3 ERP44 ZFP36L1 S100A8 GARNL3 G0S2 SLC25A13
Column: jmedgenet-2021-108150supp001.xlsx-Tab4_WT_vs_LoF-ensgene

Paper: PMC9554030 (part 1 of 2)
